Source: Rummagene, which extracts columns of genes from supplementary tables. Genes are given as human symbols even where the study used another organism, and not in the table's order.

Genes (12): ARF4, NDUFS7, XPO1, COXFA4, CPS1, NDUFS3, AIFM1, CCT8, TUBB3, STYXL1, COPA, PTPMT1
Column: pone.0093896.s001.docx-0-Gene_Name
Caption: **Table S1**  MK-STYX interactors identified by LC-MS/MS. Endogenous interaction partners were identified by LC-MS/MS and bioinformatic filters applied against a large control dataset (∼350 non-MK-STYX TAP tag experiments) to identify unique and significant interactions with MK-STYX (STYXL1 gene symbol). The gene name of each protein identified is listed in order of significance (the most significant hits listed at the top and decreasing in significance down the list). Control hits designates how many peptides of that protein were found in any other non-MK-STYX TAP experiment, which is converted to a fraction of total TAP experiments in the next column. STYXL1 hits shows the amount of peptides from the identified protein were found in the TAP-MK-STYX experiment, which is also converted to a fraction relative to number of replicates in the experiment. Number of IDs shows in how many experiments (of the triplicate performed) the peptides corresponding to the interacting protein was found. These data were compiled to create a p-value, demonstrating the significance of each interaction partner. Additionally, an interactor score was calculated based on this p-value, the number of replicates in which the interactor was identified, the uniqueness of the MK-STYX interaction relative to the control interactions, as well as the MASCOT scores and total coverage of the peptides identified from each interaction protein. A lower p-value and/or a higher interactor score correlates with a stronger molecular interaction with MK-STYX.(DOCX)  Click here for additional data file

Paper: PMC3977970
